Paper: PMC5466882
Source: Rummagene, which extracts columns of genes from supplementary tables. Genes are given as human symbols even where the study used another organism, and not in the table's order.

Column: v1.xml-Table_2-Gene
Genes (12): BOC CEACAM1 CPLANE1 GTF2A1L LIMK2 MRPL35 MYOCD OR4E2 PTX3 SPATS1 SPOCD1 TDRD1
